Paper: PMC11729728
Source: Rummagene, which extracts columns of genes from supplementary tables. Genes are given as human symbols even where the study used another organism, and not in the table's order.

Column: bbae721.nxml-Table_1-Gene
Genes (9): LDLRAD3, CRTAC1, RBM27, MED10, ABHD8, GDF5, GCNA, CBR1, CD5

Column: bbae721.nxml-Table_1-Gene_1
Genes (9): GTF2F2, DUSP22, SLC16A1, VPS13C, DENND1A, B3GALT4, RARS1, LMNB2, DAB2IP

Column: supplementary_material_bbae721.docx-0-Gene
Genes (33): MED10, GOLGA6L2, GDF5, RPL39L, ARMC12, XPO6, CD5, OAF, CYP2E1, BCL3, RAPGEFL1, KCNJ14, FCAMR, MT-CO1, TWIST1, TIPRL, DDIT4L, RILPL1, CHRNA10, RBM27, PINX1, GCNA, CRTAC1, ABHD8, H2AC25, MS4A1, PRKG2, RPL3, CBR1, LDLRAD3, TSPAN13, LYPD6, TMEM164

Column: supplementary_material_bbae721.docx-0-Gene_1
Genes (33): DNASE1L3, MYLIP, DENND1A, C9orf78, SLC16A1, B3GALT4, TMDD1, DAB2IP, ABAT, CACHD1, CD33, APCDD1, VPS13C, CD1C, CLIC2, RARS1, CYP2C18, KIRREL3, PER3, THOC7, GTF2F2, NOX4, TENT5C, KCNQ1, CEMIP, AAK1, RTP4, TCF15, PPM1M, DUSP22, SNAP25, LMNB2, AK7

Column: supplementary_material_bbae721.docx-4-Gene
Genes (30): MED10, KCNQ1, RPL39L, VPS13C, CEMIP, CD1C, RPL3, SLC16A1, DUSP22, ABAT, BCL3, RARS1, SNAP25, TIPRL, CYP2E1, TSPAN13, CD33, CD5, CBR1, PRKG2, NOX4, PINX1, MT-CO1, CLIC2, MYLIP, DNASE1L3, MS4A1, DAB2IP, TWIST1, CYP2C18
